Gene lists read by software from the paper's tables and supplementary files (Rummagene). Names were converted to human gene symbols, whatever the organism studied; row order is not kept.

Genes (5): GAPDH, FABP4, FAS, ABCG1, ABCA1
Column: jmb-34-1-123.nxml-Table_2-Gene

Paper: PMC10840470
